Paper: PMC7056890
Gene lists read by software from the paper's tables and supplementary files (Rummagene). Names were converted to human gene symbols, whatever the organism studied; row order is not kept.

Column: Data_Sheet_1.doc-1-Gene
Caption: as described elsewhere according to international standards (6, 22), after giving informed written consent. **Supplementary Table 1**  Click here for additional data file
Genes (11): CCL2, CCL3, CCN2, COL1A1, COL3A1, CXCL1, IL17A, IL17RA, IL17RC, IL6, SMAD3
